Source: Rummagene, which extracts columns of genes from supplementary tables. Genes are given as human symbols even where the study used another organism, and not in the table's order.

Genes (8): C3, C4A, CD4, F3, F7, F8, SLC10A4, SLC25A5
Column: ACN3-9999-0-s001.docx-39-loc-ation

Paper: PMC13685406
